Paper: PMC8844187 (part 2 of 5)
Source: Rummagene, which extracts columns of genes from supplementary tables. Genes are given as human symbols even where the study used another organism, and not in the table's order.

Column: Table_4.xlsx-GeneCards-COVID-19-Gene_Symbol
Caption: Click here for additional data file
Genes (2483): TLE1, RPS3A, SLC16A4, NOS3, GNG5, RPL26L1, HSPA1A, CKAP4, NR5A2, ACVR1B, RAD17, RPL9, SLC1A5, ARFGEF1, DIS3L, VPS41, FOCAD, DPP9, FKBP10, KPNA1, OAS1, PROS1, IMPDH2, SLC30A1, SMC6, INTS1, LDAH, LRCH2, AREG, URB1, PTCD3, FYCO1, ZNF787, SERPINA7, ARF6, GORASP2, HERC1, PTGS1, MIPEP, RNF170, GET4, TCIRG1, MOV10, FPGS, PCNT, MME, TES, CEP170B, RBM41, MAPK9, SLC39A6, RPL10, C1QC, NPTX1, CCL20, CRP, GPX8, CEP128, TLR3, RPL19, UBL4A, SERPINA1, KAT2A, RBP4, LRRFIP2, AP2S1, MRPL15, RPS16, FHL1, LDLR, ZMYM1, RAB18, GZMA, S100A8, MMP3, RPL3L, VMP1, GGCX, TUT7, XPO5, IL7, ITGAL, EDC4, ITGA6, OS9, ZNF503, UFD1, ITPR2, HNRNPM, TIMM21, MYL1, SIGMAR1, SLC27A2, GNB1, VPS35, LOC102723407, PRKCG, YWHAQ, IMP4, NENF, TNF, HOOK1, UPF1, MAGT1, BAG4, PIBF1, HK3, TMEM214, RPS27A, OAS3, CRYZ, CFH, COPB1, C1orf159, FGB, CDSN, MARK3, IFNL1, IDH3B, CLASP1, ITGB3, KIAA0930, ATP2C1, PLXND1, SELENOK, SUMF2, IBTK, HECTD1, ELOVL5, PTGES, CD81, LRRC47, SERPING1, SCAMP2, SLC25A21, NOVA1, SORT1, CCP110, RPLP0, SLPI, ZC3H7A, TUBGCP3, OSTC, STAT6, CALML5, TUT1, RAD50, HSPA4, COL6A1, ATP2B4, CA12, LY6E, FKBP3, HAVCR2, PRPF40B, DRAM2, TPM4, ADM, NACA, PIK3R3, ATP5F1C, IKBKE, SEC61G, CASP1, RUSF1, SELENON, IFITM1, MTMR3, SBNO1, QSOX1, VDAC2, ATP12A, ICAM1, RADX, TMEM87A, EPN1, KPNA4, PRDX4, COMMD10, ZDHHC21, RNF149, GOT1, HMGCR, PPP1R12B, EPX, MUL1, ALDH7A1, LLPH, MMGT1, SPTY2D1, KPNA6, PDIA4, PIGX, IFNA2, PPFIBP1, SCAMP3, FOS, TNNI1, EIF3K, EXTL3, TCEAL4, HLA-A, C6, PSEN1, FTL, DDR1, TRIM7, MOGS, EMC3, RNF5, CXCL3, NARS2, ATL3, MRPS9, MASP2, RPL30, RELL1, YBX3, PLEKHF2, ABCB10, PLEKHG4, FCGR2A, USP33, SAFB, RPS8, DDB1, WDR83OS, MCFD2, FAM8A1, SAFB2, F2, ARMCX3, SNRNP48, CYP1B1, MBNL1, LMCD1, PLP2, CAT, TMEM248, CS, GPAT4, MAPK1, NBR1, SURF1, IFNL2, BCAM, ABHD16A, LCE2A, RCHY1, SLC4A4, HEATR1, CDKAL1, OFD1, DYNC1I2, DAGLB, RPL26, PRF1, SNX17, GSN, MRPL11, PBXIP1, DCAF7, CSF2RA, FXYD2, BROX, JAK2, MYH9, MAPK14, VPS18, SDF2, RPS15, RPS20, C15orf61, DENND11, PPP1R7, CNNM3, TMED9, MYRF, SLC16A6, SELL, PRAF2, MID2, CD99, SLC30A7, NOL6, RPL27A, PRKCB, LMAN2L, ELOVL7, MUC5AC, SERPINH1, KLHDC2, PDCD1, CEP250, TBC1D15, PCSK6, CUX1, RPS29, KRAS, STAT3, ASCC3, INTS2, TCF25, DNAJB5, EMC4, PRIM1, NDUFS1, DSC3, SAA2-SAA4, IL2RA, SLC30A5, PHB1, TUSC3, OCIAD1, RARS2, IPO7, GOLM2, RPL17-C18orf32, TMED2, RABEP1, PPA1, R3HDM1, IL1B, CXCL2, ADRB2, RPL32, NDUFB11, TGFBR1, MRPS31, MLEC, YIF1A, COMMD9, IRAK4, BMPR1B, MRPS33, GOLGA5, CNBP, TNRC6C, CUL1, NDST1, CXCL6, ANPEP, PMM2, TP53, TNFRSF13B, H2AC18, ARSL, EIF3D, TNFSF14, IL17A, MAP4, PASK, ORAI1, RNASE3, SGPP1, TMPPE, TMF1, GLYR1, FANCI, RALGAPA1, IGHMBP2, RPL28, PPP2R2C, RPS24, SLC25A52, EIF2S1, SH3GL3, CAAP1, PEX14, HMOX1, NUP98, SPTLC2, PDIA6, PLOD1, IL10RB, SLC4A2, CYB5R3, XXYLT1, IL5, RUFY1, DEGS1, THADA, GCC2, ANO6, CHPF, POLD1, NME1, PFDN2, PRKAR1A, GOLGA3, TOR1AIP2, MFAP3L, RPL37A, PRKAR2A, BLM, GLT8D1, ACVR1, RPL36A, GOLIM4, RPLP1, HAUS6, ADAMTS13, LAP3, SNIP1, CFTR, FHL2, FGA, DPY19L2, MYCBP2, RPS11, TCTN3, RPS19, LPCAT3, IMMP1L, NEK9, NUP205, ERCC3, NCLN, NIPA1, TNIP1, SIGLEC1, TREX1, TMED4, IFNA8, NPEPPS, SEC61B, B4GALT7, RPL35, PPIC, ACO1, CD38, RNF8, LRFN1, ATP5F1D, FGFR1, STRAP, LMNB1, TRPM4, NUP50, SDC1, AGT, C12orf43, CHPT1, PLA2G7, IFIH1, EZR, MRM3, GPT, SRPK3, CELSR2, SLC6A20, ATP5F1E, EML4, PHB2, PNPLA3, BZW1, PDE4B, ANXA6, PSMD11, RPS27L, PUSL1, LSG1, RPL7A, CEP290, DTWD2, SLC1A3, MTOR, PCYOX1, CCDC51, BAG6, LRP8, VEZT, RNF130, AASS, AP2A2, TAS2R1, PTPN11, CLCN7, KYNU, DNAJB9, TNPO3, STAT1, CCAR2, MKI67, TOR1AIP1, ERGIC2, GZMB, ATG9A, ALDH18A1, B3GAT3, PPP2R2A, NT5C3A, BICD1, RPL11, S1PR3, TRIR, PCDHA4, C4B, SLC6A19, EGFR, MAPRE1, TMEM258, GGT7, CEP68, NEURL4, TMEM106C, POLR1B, MSH6, UGCG, ATP5MG, UTP20, FUT3, MYEF2, DCTN2, GTSE1, CCDC9, ELOB, MROH1, USO1, AR, TTF1, NKRF, STX17, POP4, WDTC1, HDAC2, PLAUR, CSNK2B, DDOST, B2M, RAB14, HSPH1, HBA1, IFNA16, SLC61A1, BRD4, LAMA2, KIR3DL1, DYM, COX7C, PIP4P2, TIMM10B, RBPMS, RAVER1, ZNF250, TIMM17A, SCAI, HLA-DRB1, COTL1, CCL5, PCM1, EXOSC5, PIGK, TPP2, MAIP1, IDE, MRPS2, LTA, RPS17, SEPTIN7, CAVIN1, KIF5C, PIK3R2, TBL1X, MAPT, LARP4B, ERO1A, MEAK7, RPS6, EBP, HINT1, ACADVL, ATG14, HUWE1, BDKRB1, CTLA4, STOML2, HMGN1, PSAT1, RIGI, NDUFAF2, MICA, NPC2, LEMD3, ZNRF3, RAP1GDS1, FMR1, CDK4, YJU2, SURF4, HYDIN, BAG3, LRP11, BMS1, CLDN1, DYNC1LI1, TMEM237, ZDHHC18, CDK5RAP3, GPR37, SYK, HDHD5, OSGEP, ABHD12, ZNF581, ELOC, RAD23B, LACTB, GPHRA, VAMP8, SNAP29, FBN1, ATP8B2, FCGR1A, RPS5, VPS13D, PLOD2, RPL35A, RBMS2, MRPS5, OLA1, NEU1, CNDP2, TRIM9, VWA8, ANXA5, HSPA2, AHCYL1, USP7, PIK3CB, CD74, NPC1, OGDH, CD28, NUP133, FLRT3, PCDHAC2, TIMP1, RFT1, DDX39B, PTPRF, MACROH2A2, ADAM9, KIT, ITK, RBMS1, HSPA5, DDX10, IFNA6, MAPK10, ATP1B1, TBC1D8, SEPTIN11, RPAP1, ARL8B, ERBB3, TAB2, HSPA6, CARM1, PLGRKT, ALG14, NKTR, TTYH3, MECP2, HOOK2, MAP9, MSN, IL17RA, NCR1, VKORC1L1, RABL3, CTCF, XPO4, TNFRSF10B, TLE5, GGT1, PSMD8, AGER, RBMXL3, CCR1, PIK3CD, SLC30A9, MAEA, ZBTB16, SERPINE2, ABCC10, RHOA, DLGAP4, LETMD1, STX5, NEDD1, FLII, MOB4, DYNC2H1, RPL5, TNFSF9, C1QBP, MARK2, PDZK1, SEC16A, STK4, CHPF2, TRAF2, YWHAE, ELAVL1, MPHOSPH10, BOLA3, COG4, FOXC1, TM9SF2, ENTPD6, GGH, XCR1, TIMM17B, CXCL10, ECHDC3, UBL3, VMA22, AKAP8, IDO1, CSGALNACT1, SAMD8, NDUFA12, PLIN3, CCR9, C3, SLC22A5, RSL1D1, WDR26, PPARA, TRPV1, RPL22, AP2M1, COG3, NOP53, RPL39, ATP2A3, DIS3, TMPRSS13, FANCG, PNKD, NDRG1, RMND1, KLRC2, TGOLN2, LPAR1, TTYH2, PIGT, EIF2S3, ALDH5A1, FASLG, DNAJB1, MESD, LCN2, RPL41, CCL11, MSMO1, EMC2, FUNDC2, AKR1B1, WLS, STX6, DHX58, GUF1, OPN3, CXADR, PPT1, RPS2, TACO1, SLC35A1, RPL7, WFS1, OAT, ITCH, RHOB, NEDD8, AMFR, CWC27, CYP2S1, DOCK5, BECN1, SLC25A2, SLC15A4, RPL10L, PSMC4, LRBA, DHPS, CCR6, COG1, SELENOF, POMT1, ACE2, NDFIP2, AMIGO2, TRIP4, WDR59, REXO4, MFSD8, ZNF691, ZC3HAV1, FHL3, CTNNA1, AGMAT, RAB5B, SLC33A2, B3GALT6, IL7R, CEBPZ, GPD2, TPD52, HEATR6, RPL37, APOBEC3G, TAB1, WDR89, RPSA, IRF1, DDX27, GCN1, NUP188, IARS2, SMIM1, GOLGA7, PPP2R1A, HSPA9, IPO8, CCL7, LIMCH1, IFNAR1, DHCR24, TMOD1, DCAF1, S100A9, NVL, C1QL1, NCAPH2, IL12A, RPL4, OAS2, NCAPD3, SPCS2, CDH16, MYH14, SHC1, EXOSC8, GOSR1, RRP7A, NOTCH1, SGCE, PYCR3, NUP210, TBKBP1, STEAP1B, SLU7, CTSL, TSPAN14, RPS26, ALB, DLG1, ZNF609, CCDC22, NECTIN2, ENDOD1, OCIAD2, NDUFA10, XPNPEP3, ANXA4, ARL6IP6, NTS, CNPY4, PSMD4, STX2, FGG, DNAJC11, TMEM68, CENPF, RPS13, CFB, PIWIL4, PSEN2, HLA-DMB, UGGT1, TMPRSS4, CXCL8, ENDOU, SMAD2, CEP131, RBFOX2, NUP214, RPL23A, GLA, UBA52, PCCB, PLD3, ATM, MYD88, MAS1, DHX37, CD163, MT-ATP6, IFITM3, CLEC4M, HSD17B4, ANGPT4, STXBP3, LSM3, HDAC6, MTARC1, CSNK2A2, TRAF7, ATP13A3, PTPRJ, POFUT1, SOCS3, TBK1, MUC5B, PTPRM, LOC102724971, CACNG6, RNPC3, TBCE, LCLAT1, ADAM17, HIGD2A, TLCD4, TPM1, PDIA3, TBC1D24, NRG1, RAB13, ZDHHC20, PSMA4, TBC1D9, EXT1, TIMM8B, EIF3F, MIA3, KEAP1, CAMSAP2, RNF213, MAGED1, ZDHHC3, FAM234A, TOMM70, TMEM256, TMEM223, RBM5, HNRNPA3, HMGB1, SMS, ADIPOR1, DNMT1, RB1CC1, STXBP4, ACLY, RPS4Y2, RAB3D, EDN1, ACTA1, IGFBP3, MIB1, ACAT1, TMEM106B, MET, PTBP1, SERPINA3, IL6, ERBB2, F13A1, ST7, TMEM156, UNK, SUGP2, MGLL, GATA2, DCP1A, EIF3E, BCKDK, HACD2, GIPC1, PDK1, DNAJC7, TPBG, HSBP1, COMMD5, NR2F2, TYSND1, TOR1A, SGCD, HSPA1L, TLR9, BNIP3L, CD9, MRPS27, COMMD3, ADGRA3, RPS9, PCDH9, ATOH7, HIBADH, SLC7A6, SEC31A, GPI, VPS26C, PCNP, MRC2, PGK2, RETREG3, COPS4, YKT6, SLC39A10, ACADL, TTC13, LMAN2, NOTCH3, TLL1, SELP, SLC26A2, STEAP2, L2HGDH, VPS26A, SLC37A4, TM9SF1, FH, PPP4R2, SPG11, RTN4, BICRA, VPS13A, PIK3CA, MTM1, CHORDC1, TM9SF3, SCAMP4, HTATIP2, AGPAT3, BAG5, AGO3, SNAP25, FTSJ3, QSOX2, CLINT1, UBTF, STEAP3, ACAD10, PWP2, PEG10, NAT14, CLU, PTPN13, RPL22L1, RPL8, IMPA2, CHD8, PPBP, C1QB, PSMD12, C8A, PRXL2A, BLTP3B, ALG11, EIF2A, STRN3, TXNDC5, ZDHHC9, BICC1, CYP4F8, TMEM43, PPIL3, KIAA0232, TMED7, UBE2J1, RPS28, PIGS, LSS, CYB5B, XPC, SGCB, MACF1, HGH1, SLC12A4, INTS8, SARM1, PEX10, CPD, UNC50, TNFRSF1A, CXCR4, FPR1, NFKBIA, AASDHPPT, C9, ZBTB20, LGALS1, INTS12, SELENOI, SLC6A15, POLDIP2, ACE, MAN1B1, ZDHHC5, CIT, ACAD9, SLC20A1, PTGR1, NKX2-1, PLAU, RAB31, SAYSD1, IL6R, CNTRL, SCCPDH, IRF2, RNASEH1, ACP2, PUM3, TRIM4, CAPN1, UGT8, BMPR2, PMPCB, ASCC2, EMC8, C11orf24, AVP, RFWD3, CCR4, SYMPK, RAB32, GOLGA2, LPGAT1, FXR2, HSPA13, PSMA5, BLVRA, EIF3L, APPBP2, HYOU1, EIF4H, MMP8, RPL24, P3H3, PDS5A, TTR, NLRP3, TRMT1, MARCHF5, RPL15, SLC35F6, ERLIN1, TNNT2, PLCG2, MGAT1, UCHL5, IPO13, LRRC41, GFER, MAN2B2, HSP90AA1, ATP13A1, TLR5, STX12, VPS35L, PIK3R1, CMIP, AXL, TM9SF4, CLTRN, PARP14, DTNB, HNF4A, IFITM2, C2, PSMD9, SYNGR3, STAM2, FSCN1, UBE3C, GALNT10, TGFBR2, F5, NFKBIB, MAPK8, RPL10A, EPHB3, NSFL1C, ATP5PO, RBFOX3, CAP1, ASCC1, INPP5E, SIL1, IGFBP4, NUP85, ALG8, ATG13, OBI1, PSMC5, SLC44A2, RHBDF2, ABCA3, RALA, HBEGF, GRIPAP1, AKR7A2, LGALS9, TOM1, CRIM1, FCGR3A, CAND1, ESM1, MACO1, VSIR, NAPA, SCFD1, BRD2, WWP1, IFNA13, TMTC4, HMOX2, RNF19A, MAP3K7, SELENBP1, KNG1, SOCS1, KIAA0319, RPS4Y1, SAE1, CHAT, ZYX, RTCB, SLC12A6, AGK, P4HA1, UBE3A, NDE1, TLCD1, ADGRG1, ACKR1, GARS1, FAT1, XPOT, BPI, FOXK1, RAB2A, SS18, AHR, ENPEP, TICAM1, RPS21, RNF41, MYO5B, MTREX, NLN, NCEH1, EIF3M, TMPRSS11D, AKT1, TGFBI, PTPRA, ELOVL6, CSNK2A1, NLRX1, MAF, C7, PRKCA, DOCK6, ATP6V0A2, DPY19L4, MAD2L1BP, SLC31A1, ITPR3, TNNI3, SEMA4C, ATP7B, MAFG, RRP9, RPL13, VWF, APBA3, KDELR1, CKB, IGF2BP2, SPART, GNA13, GC, MX2, PLCG1, SHANK1, EVA1C, PHLDB2, PCMT1, GUSB, RBPMS2, SCAP, NCF2, PTGES2, TOM1L1, HSP90AB1, GID8, GCLC, EXOSC1, PTPMT1, ALDOB, GINM1, KLRD1, CXCR3, SERPINB1, CEP112, CCDC93, BMERB1, NUP54, INTS4, HNRNPDL, PHPT1, IRF7, GORASP1, SERPINE1, FAF2, EPHA2, SLC12A7, KLRC1, MYH7, VASP, HIF1A, RPS18, DOLK, MTPN, TOR1B, RNF20, EXTL2, SNX2, POGLUT3, ABCB8, NT5E, FASTKD1, UBC, B4GALT1, STX4, CISD3, MOSPD2, CMTR1, NDUFS8, JUN, ADIPOQ, RYR1, MGRN1, STIM1, MAN2A1, TMEM164, SPIRE1, PPA2, DERL3, FUCA1, MYOF, SLC75A1, NUP155, NSD2, UBE2G2, RPL13A, ATAD1, GARIN2, INTS7, WDR36, FBLN5, IFNA4, TTC17, SFTPC, SSX2IP, MFGE8, SH3GL1, ACSL3, MASP1, TAMM41, NME4, NEO1, NCR2, PROSER3, TELO2, CHD3, CMAS, MATR3, PDE4DIP, CCL2, CYB5A, GARRE1, ERGIC1, MIPOL1, NUP62, PABPC4, LRIG3, TNPO2, HPCAL1, CASP8, CPT2, HMGXB3, ZCCHC9, SEC23IP, NUBP2, MTFP1, HMGA1, RNF40, VPS16, NGLY1, TBL3, PIWIL1, KDM1A, MYL6B, TRAF3IP2, IFNA10, RMND5A, PRPF40A, PABPN1, CCL4, CD14, RAD23A, NOTCH2, IL38, YIF1B, EPCAM, CCDC28A, TMX1, SLC4A1, TNFRSF10D, C1orf50, SCARB1, CSF3, HTT, CEP72, EEF1A1, PDLIM1, DGLUCY, ADPGK, TIMM10, GLE1, TMUB1, MKRN2, IL2, G3BP1, NEMF, AVPR1B, FBXL12, AFG2B, KPNA2, SEPHS1, TARS2, PTGDR2, TLR8, CYRIB, RAB21, RCBTB1, SQLE, AAR2, DNAJB2, SRP72, MDH1, CEP135, VTI1A, REEP5, SULT1A3, IFNG, SHTN1, RSL24D1, NINL, TFRC, TMEM254, NCAM1, CCL3, PRKCSH, TNFRSF1B, TK1, ERLEC1, RPS4X, SEPSECS, CAMSAP1, LAPTM4A, KANK2, CLCN6, FAM241B, STRA6, ANKIB1, GATA6, WASHC4, PRKRA, LMOD3, MAVS, SIKE1, MARCKS, TLR2, SLC35F1, NDEL1, RPL12, PSME3, EXOSC3, SNX5, CXCR2, LDAF1, FOXRED2, SLC38A2, IRF9, YTHDC2, FAM120A, S1PR5, TRAF3, EIF3G, RPS3, TM2D3, UQCC2, AGTR2, LRRC8A, BSCL2, STX7, SEMA4B, P2RY14, IL12B, IL1RN, TTI1, MPHOSPH6, TANK, GDF15, CCPG1, AGTR1, RPL31, MAP7, PRPF39, NUBPL, PDZD11, POLD3, PMEPA1, GSPT1, PAM16, RABGAP1L, COX4I1, ERVW-1, GDPD1, IRF3, MMP1, MON2, UTP11, ELAVL2, TGS1, UBR5, IRAK1, CRKL, MRPS28, PALM, LGR4, ANGPT2, TBL2, LMO7, TSKU, MLF2, SAAL1, IFNA7, ALOX5, PEX19, GOSR2, IFNA1, SFTPB, TCF3, ARFGEF2, SPAG9, RPL36AL, SUGT1, SERPINB6, LTN1, SEPTIN2, PRIM2, VDAC3, JAK1, AK4, HDGF, STT3A, GOLM1, ITPRIPL2, ATP6V1B1, NLRP12, CGAS, ADGRG6, RIPK1, IGF2R, RDH13, POLA2, NAGLU, RTKN, TTC27, STC2, LATS1, SND1, HLA-C, COMMD6, PYROXD2, LTBP1, RUFY2, SLC33A1, MUC13, ERMP1, IFNL3, EIF2AK2, CCR5, FKBP15, STX10, TF, TRIM5, FITM2, GRPEL1, MTIF2, ZNRD2, ENTREP3, APOE, CCHCR1, ADCY6, PIK3C3, ATP5PB, RPL36, DCBLD2, TAS2R38, INHBE, EIF3C, TMEM33, ZFR, ERC1, FKBP7, NEFL, COMMD1, CD8A, TTN, VPS33A, ABO, IFNA21, NGDN, GABARAPL2, CLEC4G, CXCL5, AATF, ADCY9, FAS, XPO1, MALL, TYW1, ANKHD1, TAC1, TMEM41A, KPNA5, HAX1, EXOC7, CRTC3, CHRFAM7A, POLA1, ALG6, RANBP6, GJA1, MYO1E, CLASP2, KAT2B, PF4, LTF, RRP36, LRCH3, PCCA, RPS23, UBE2L6, GNAQ, DDT, TNFRSF21, MTCH2, STT3B, B4GAT1, ADGRE5, KLHL40, RHEB, RHBDD3, PMPCA, FURIN, CANT1, IL31RA, ECSIT, RAB7A, PPIB, STIP1, TRIP6, RAB34, SLC18B1, PI4K2A, AP3B1, VAMP4, TPR, ENTPD1, STK3, PSMC2, PC, TBCA, UCHL1, PCYT1B, VPS45, DDX60, MTHFR, GPX1, GTF2F2, ECPAS, ODR4, TAF2, PAQR5, NME3, HLA-E, SYPL1, CTTN, TNFRSF10A, PLG, ATL2, UBQLN1, MUC1, IL13, TXNDC11, CTSB, SMOC1, ERAP2, TXNRD1, LRRN2, ATP6V1A, TRAPPC5, C1R, TVP23C, WDR72, EFNB1, TMED10, CNST, MRPS15, TRMT2A, RPN2, BET1, MTCH1, LUZP1, PKN1, CALD1, NUP88, GALK1, MARK1, DIPK2A, GALNT2, STAT2, NRSN2, EXOSC2, ATP5F1B, CMSS1, DNAJA2, RIF1, ADAMTS1, SLK, FAM20C, THTPA, CD40LG, SIK3, FAU, EIF2S2, BRI3BP, EEA1, SIRT5, YIPF6, IFNA17, LCE2B, SLC6A6, ERP44, STARD3NL, ZNF746, PKP2, BTAF1, LARP7, BRAF, APOB, EIF3A, UMPS, MMP12, POR, RNPEP, CALU, SPATS2, IFNAR2, TRAFD1, SLC2A6, PRRC2B, NOTCH4, MIF, ALDH2, C5, SRPK1, USP8, CXCL9, RPL6, RBM33, SREBF2, TRIM32, SPIN1, MAPK11, PTPA, MRPS24, RANBP10, PDHX, MYDGF, FLVCR1, CXCR6, FBXO46, PEX6, NUP153, PDPR, DTYMK, ZWINT, EBNA1BP2, CLIP4, TMBIM6, GSK3A, EIF4E2, KLRK1, PLIN2, RNASEL, STING1, MAP7D1, SLC35F5, JAKMIP1, CCAR1, HERC2, CALR, PIK3C2A, SUCLA2, NPPA, TIMM9, LBP, IRF5, ZYG11B, TMEM168, IMMT, TMEM131, ARFIP1, G3BP2, UQCC1, PAFAH1B1, PEX1, GOLGB1, ACADSB, TAF4, CYBRD1, PAGR1, KPNB1, CDS2, VAMP2, CNTNAP3B, FKBP1A, NRAS, EIF3B, SURF6, APH1A, PRRC1, UBAP2, MTX1, CNTNAP3, AP2A1, FBN2, SMPD4, ATR, HARS2, CTDNEP1, IL6ST, NIN, PACC1, TBCB, NOL10, IL1A, GALNT12, TRPA1, LRRC8D, C4A, MAPK12, IFNB1, TLR1, ATF4, TPCN2, PTPRD, CBR1, LGALS3, CFD, MRPS25, GSK3B, RBM4B, TAPT1, NTNG1, GNAL, TRIM59, LOX, UNC93B1, NAA10, DMD, RETREG2, IL1R1, RAB9A, URB2, WDFY3, LRP10, SEPTIN8, METTL3, GCNT3, ZNF598, ARHGEF2, RPL14, CLIP1, MDM2, ZDHHC6, PALS1, TOP1, UBAP2L, FAM50A, PNPLA2, KIF2B, NDC1, IL13RA1, NDUFAF3, STOM, UPK1B, REN, TNNC1, RPL18A, RANBP9, ITGA3, SLCO4C1, EIF3I, DNA2, ACO2, RPS14, ATAD3B, GSPT2, CCL22, EDEM3, GPR39, PLEKHA5, PSMD1, TNFSF10, MGST1, POMGNT1, COX5B, BZW2, SELENOS, MX1, EMC7, HSPA4L, MTHFD1, ATP6V1D, TFG, CAPRIN1, JPT2, LMAN1, VDAC1, PRKACA, C8G, AKAP8L, IL22, TLR7, MAT2B, FANCD2, MOV10L1, NDFIP1, ITM2B, NUDT19, HERPUD1, EXOC5, HSPE1, ATP6AP1, MRE11, APOL1, RAB5C, RPL21, SLC35A2, BAMBI, RPS10, CEP350, JRK, IKBKG, SMN1, ENTPD4, TGFB1, CREG1, DNAJC1, SEL1L, NKX2-5, FUT8, COQ8B, HS6ST3, ALG13, MT-ND4, GNPAT, SPTLC1, NCAPG2, BAG2, NNT, SLC27A4, MEPCE, TMEM221, DHRS7, CUL2, MICOS13, VMA12, SEMA4F, SOD3, VPS39, UBIAD1, BTK, NR2C2, SLC39A14, GATA4, EIF4G1, OR51E2, RPL34, RAC1, MPO, YIPF4, ACVR2A, SARS2, FASTKD3, G6PD, USP13, VPS11, F13B, LSR, MYPN, PELO, SPINT2, STX16, F11, EGFL7, NFE2L2, PIKFYVE, ZC3H18, PRMT2IP, LZTFL1, POGLUT2, MYO5A, USP25, GCC1, CCDC186, ZMPSTE24, RAB5A, CEMIP2, MED24, DNAJB4, TXNDC16, IFNA14, PTRH2, ACOT9, KPNA3, HLA-B, RPL27, KDM4B, THBD, ECE1, FKRP, CEP85L, RBM28, RTRAF, SERPINC1, SLAMF1, DCAF10, COPG2, SLC46A1, NUTF2, MBL2, YPEL5, UGGT2, DNM2, CLCC1, ZNF318, WDR83, GALNT1, TUBGCP2, NCOA4, NRP1, DNPEP, PITRM1, IDH1, EEF1A2, PIGU, BRAT1, PLOD3, UQCC4, FKBP8, ETFA, ABHD5, SAA1, CXCL1, APOOL, PTPRS, ARLN, YWHAZ, COMT, PISD, MUSK, EIF3H, AGPS, UPK3B, LRP12, TLE3, WWP2, HSD17B8, SRPRA, TNFSF15, IFNGR1, CCDC86, RELA, ELOA, ATP5PD, ACADM, NRP2, COQ6, CCL17, CBX8, CAV2, ADAR, PABPC1, RNF145, CD274, F3, RNH1, HSPA8, CDH17, TSLIG3A, MAFB, TRIM47, RAB1A, GIGYF2, VAMP3, COLGALT1, STUB1, MOCOS, PGAP2, COG2, CDK5RAP2, ORC4, TGFB2, NECTIN3, MEGF10, GBF1, CD4, TMT1B, LAG3, SCGB1A1, NUP58, NDUFS2, ABCF1, MAZ, ST8SIA4, RPL38, SP100, CSF2, CEBPZOS, MTFR1L, ABCB7, MAPK13, CSE1L, YIPF3, ACADS, PEX13, SAV1, C5orf15, CPSF3, LSM14A, TOLLIP, ULK1, ELANE, EFHD2, SLC52A3, SNX1, CALCA, ELF3, PDE4A, TMEM177, CANX, C5AR1, WBP2, WDR11, ERG, TRIM3, PVR, SRP19, ABCC1, PEX2, ABCB11, GSTT1, TSN, TIMELESS, CIITA, NSF, WDR12, EMC1, PLXNA1, NUP93, MTHFD1L, TOM1L2, INTS5, RPL36A-HNRNPH2, RAB10, CD46, SLC19A2, SLC29A3, SEPTIN9, IVNS1ABP, ATP11C, TAX1BP1, SETD2, FASTKD5, EXOC4, TRAF6, GPAA1, TREM1, NXF1, RPLP2, MPZL1, DICER1, PTX3, RPS27, RBX1, GPRASP2, ZDHHC13, BSG, ITGB1, TLR4, TIMM8A, DCTN1, SPNS1, ABHD10, PDE4D, MMP15, LPA, USP28, EZH2, CDC50B, DMBT1, TCF12, CHST14, GNL2, IL18, RUFY3, ATE1, IL10, IL4, CDK12, TMEM70, HPS6, ATP6AP2, PLAT, ERO1B, IL15, SRXN1, PIGG, RPL3, IPO11, HOOK3, CNNM2, MAN1A1, PLAA, LMBRD2, VAMP7, SFTPD, BMPR1A, ICOSLG, RDH14, LRFN4, MDN1, RPL29, ZW10, SUN2, COMMD8, S100A12, ABLIM1, EMC10, DAD1, MCM3AP, FUCA2, TKFC, FNDC5, RPS12, EPO, ZNF346, NFU1, EXOG, HS2ST1, COPG1, SPP1, CD209, RPS7, CEP55, GLCE, MCUB, PCDHGC3, TMEM135, AARS1, CHGB, TK2, GAA, ACOT8, TNRC6B, ACTN2, CYBB, RPS15A, NMD3, INS, CAVIN2, SLC4A10, ITIH4, ATP5PF, USP54, ATP2B1, TRIM16, RAE1, PCDHA12, IKBKB, CD99L2, HFE, TARBP2, PPM1A, SCARA5, PIGO, PGM1, QTRT1, HCRT, ECI1, ISG15, SLC23A2, HEATR3, GLO1, STK11IP, HLA-G, NETO2, RPS10-NUDT3, VKORC1, PRDX5, FADS2, CETN3, DAP3, AKAP9, AKAP17A, CD44, MYO18A, NFKB1, DDX21, C3AR1, ZFPL1, NOL8, C1QA, RPL18, TBC1D1, IFNA5, TIMM29, P4HB, ZNF148, RHBDD2, DEFB4A, TFB1M, GPHN, HDLBP, OPA3, ALG5, DCAKD, PMS2, EIF2B1, CAV1, KDM5B, TRIM63, EPHB2, PEX3, RAB8A, MT-CO2, ATP8B1, RDX, TMEM41B, PRPS2, CCNT1, C1S, SLC9A1, KIF7, MRPL43, JAGN1, SMCHD1, ATP6V1B2, LARP1, TMPRSS2, SSBP1, ITGB2, ITM2C, SLC45A1, PRKDC, SLC35B4, RPL23, CST3, NF1, USP9X, LTBR, ACHE, DNAJC19, TRMT10C, HYLS1, GFM1, HAVCR1, APEX1, ISG20, LPCAT4, HMGCS2, DPY19L3, RRS1, ROR1, MAPK3, NPPB, CSDE1, C6orf120, MYO6, EIF3J, TNFAIP2, ALPL, TYK2, UACA, PRKAR2B, C2CD2, CHUK, FAM162A, HADHA, CERS2, PPIG, VTI1B, ERLIN2, SLC47A2, P2RX7, COX5A, HNRNPUL2, METTL16, EXOC6, HSD11B1L, EPN2, PFKP, SNX27, C8B, SEPTIN10, HS6ST2, DPP4, ITGAM, P3H4, NAPG, CEP170, ALDH9A1, REEP6, ZC3H15, PTDSS2, TXLNA, FXR1, BCAP31, OSMR, SDF4, VEGFA, COG7, NPLOC4, RPL17, FAM20B, TRO, CEP43, AAK1, SIRT3, ELMO2, ALDH1A2, ACSF2, IL33, CD70, RPS25, GAL3ST1, WRAP73, MGAT2, SGSM3, TMEM192, SRP54, SCAMP1, PROCR, USP34, IQCC, CLDN12, RALGAPB, CTNNA2, AKR1A1, KIF5B, FABP2

Column: Table_6.xlsx-Sheet1-Symbol
Caption: Click here for additional data file
Genes (216): ABO, IL1B, ENPP2, MAFB, ZC3HAV1, CD14, G6PD, SMN1, PARP14, IL2RA, HAVCR2, CCL3, STING1, PAFAH1B1, GSTM1, IL7, TAS2R1, BCL2, GSTT1, IL17A, FTL, MTOR, PNPLA3, MIF, CCL2, CRP, IL13, OAS1, IFNAR2, MMP3, ANGPT2, PLAUR, LDHA, NLRP3, SOCS1, S100A8, ADIPOQ, FAS, AR, MMP1, S100A12, CD4, HMGB1, NRP1, HSPA5, ACE, SFTPD, AVP, IFNG, TNNI3, UNC13D, NPPB, CCL17, PRF1, IL10, GZMA, ENPEP, F3, CD8A, IL18, SLC6A19, C9orf72, HIF1A, LCN2, IFIH1, TAS2R38, NRP2, IFITM3, FASN, SREBF2, UBE2L6, STAT1, IFNL2, SDCBP, MAS1, CCL20, CD163, AGER, VWF, DPP4, BTK, ATF4, HLA-C, EDN1, SOD3, ADAMTS13, IL33, MUC5AC, LGALS3, CCR5, APOL1, PTGDR2, TNNI1, MBL2, SERPINA1, EPO, REN, AKT1, SERPING1, AGT, CCR6, NFE2L2, TNFRSF13C, TNNT2, HMOX1, PTX3, CCR1, TREM1, ERG, PLA2G7, TNFSF14, P2RY14, SLCO4C1, CHRFAM7A, RBM15, ESM1, S100A9, TRPV1, F2, TMPRSS2, TGFB1, SIGLEC1, SLC6A4, CXCL10, ITGAV, SLC6A20, IL6, CCL7, SDC1, FNDC5, FCGR1A, GDF15, MB, BMAL1, LGALS9, IL10RB, EGFR, CPA3, C5, MTHFR, TTR, RIOX2, VDR, JAK1, IL2, FURIN, KLRC2, THPO, LEP, FLT1, IL4, IFNB1, NCAM1, TRPA1, TLR7, CSF2, SELP, FABP2, ACE2, THBS3, LAG3, SERPINC1, PLG, NOS3, IFNL1, SFTPB, FPR1, MUC1, CLEC4M, ALOX5, KNG1, VKORC1, ITK, IFNA2, ADAM17, TNF, P2RX7, C5AR1, AGTR2, TLR3, MAF, TREM2, HLA-B, APOE, ERVFRD-1, SOCS3, CCL4, BSG, CCR9, HLA-A, ADM, TLR4, HLA-DRB1, BECN1, PF4, STAT3, CALCA, CTSL, ELAVL2, CXCR6, SPP1, IFNA1, LPA, SAA1, GC, CAT, SELL, ALB, SIGMAR1, AP3B1, FCGR3A, ERVW-1, TNFRSF1B, CST3, KLF2, CXCL8
